Paper: PMC11806125
Gene lists read by software from the paper's tables and supplementary files (Rummagene). Names were converted to human gene symbols, whatever the organism studied; row order is not kept.

Column: SJI-101-e13432.nxml-TABLE_2-Antibody
Genes (23): LRP1, CD14, CD38, CD33, CD68, CX3CR1, ENTPD1, IL3RA, CD4, CD244, CD8A, CD19, FUT4, CEACAM8, PTPRC, FCGR1A, CD86, CD163, NCAM1, CCR5, CCR2, CD7, MRC1
